Gene lists read by software from the paper's tables and supplementary files (Rummagene). Names were converted to human gene symbols, whatever the organism studied; row order is not kept.

Genes (18): ITGAM ITGAL ITGA8 ITGA1 ITGA4 ITGA7 ITGA3 ITGA11 ITGAV ITGA10 ITGAD ITGA9 ITGA6 ITGA2 ITGAX ITGA5 ITGA2B ITGAE
Column: or-42-03-0923.nxml--Unnamed_0
Caption: genes. Multivariate analysis indicated that ITGA5 exhibited statistical significance [P=0.016; HR (95% CI)=1.681 (1.100–2.570)] (**Table II**)  Prognostic values of ITGA subfamily gene expression in COAD of a TCGA cohortGeneITGA1LowHighITGA2ITGA2BITGA3ITGA4ITGA5ITGA6ITGA7ITGA8ITGA9ITGA10ITGA11ITGADITGAEITGALITGAMITGAVITGAX

Paper: PMC6667841
